Paper: PMC11070398
Gene lists read by software from the paper's tables and supplementary files (Rummagene). Names were converted to human gene symbols, whatever the organism studied; row order is not kept.

Column: 12032_2024_2344_MOESM1_ESM.docx-5-Canonical_signaling_pathways
Genes (143): AKT3, MAPK1, MAPK6, RRM2, MAP3K1, MAP4K3, SMAD4, MAPKAPK5, CCNF, IGFBP5, GTSE1, CHEK2, WNT5A, PIK3C2B, SERPINB4, MAP3K4, MAPK11, WNT3, PIK3AP1, MYCBP2, HRAS, LATS2, MAP3K7, PIK3C3, MAPK8IP3, TGFB2, MAP4K5, PIK3R3, WNT10A, PIK3CA, SMAD7, TGFBR1, MYCBP, MAPK8IP1, MYC, MAPK15, MAP3K5, CDK1, MAP2K1, CCNE1, WNT1, WNT7A, IGFBP3, MAP3K6, RRM1, MAP3K13, MAPKAP1, WNT2B, PIK3R2, WNT8B, TEAD1, MAPK3, CCNE2, LATS1, MAPK13, MAP2K3, AKT2, WNT9A, ERBB4, IGFBP4, TGFB1, MAP4K4, PIK3CB, IGFBP1, MAP3K8, MAPKBP1, MAPK1IP1L, IGFBP2, SMAD1, RB1, TGFB3, MAP3K12, MAP3K15, WNT5B, MAPK9, MAPK8, PTEN, NRAS, SMAD2, WNT7B, NOTCH4, MAPKAPK3, MAP2K5, EGF, MAP3K2, ERBB3, MAP3K9, ERBB2, AKTIP, YAP1, MAP3K3, TGFBRAP1, SMAD3, CCNB1IP1, MAPK12, WNT4, MAPK4, TGFA, CDKN2A, MAP2K7, CCNB1, MST1, WNT16, WNT2, PIK3R1, MAPK14, SERPINB5, WNT3A, TEAD3, MAP2K6, ERAS, CCNB3, MAPK10, MAP3K11, CCNB2, NOTCH2, MAPK7, SMAD9, PIK3C2G, MAP3K10, PIK3CG, MAP4K2, TGFBR2, PIK3R5, TGFBR3, CHEK1, WNT10B, NOTCH1, MYCBPAP, TGFB1I1, NOTCH3, TGFBI, MAPKAPK2, TEAD4, MAP4K1, PIK3R4, MAP2K4, AKT1, WNT11, ERBIN, WNT9B, PIK3C2A, PIK3CD
